Paper: PMC12592627
Source: Rummagene, which extracts columns of genes from supplementary tables. Genes are given as human symbols even where the study used another organism, and not in the table's order.

Column: 18_2025_5899_MOESM1_ESM.docx-0-Genes
Genes (6): COL1A1 GATA2 HSPA9 IL6 PZP TP53
